Paper: PMC11284246
Source: Rummagene, which extracts columns of genes from supplementary tables. Genes are given as human symbols even where the study used another organism, and not in the table's order.

Column: dne-2024-0046-0005-536509.nxml-Table_2-Protein_Gene_Abb
Genes (10): RPL30 GPD1L SAMHD1 UBE2V2 PSMC4 KRT74 RPL21 CNOT12 KRT6B KRT33B

Column: Supplementary_material-Suppl.3-s3.docx-0-PC1; Supplementary_material-Suppl.3-s3.docx-0-PC4
Genes (38): THBS1 SOD1 LCN2 GLOD4 DNAJA2 UBA52 UNC45A PSMC4 KRT74 KRT36 RBM3 KRT6B KRT33B RPL30 PAIP1 SNX2 S100A3 PHB2 RAB9A CYB5B GBP7 GPD1L NAXE SDR9C7 KRT6C SAMHD1 LMAN2 RPL21 UBE2V2 MUC1 CNOT12 SPRR2D SLC25A3 IARS1 ABLIM1 LSM2 MT-CO2 SPRR2A

Column: Supplementary_material-Suppl.3-s3.docx-0-PC2
Genes (37): PSMC4 SLC25A3 RAB9A IARS1 SPRR2D LMAN2 LSM2 S100A3 UBE2V2 KRT33B KRT6B ABLIM1 SAMHD1 KRT36 UNC45A SNX2 SOD1 NAXE RPL21 CYB5B CNOT12 MT-CO2 PAIP1 RBM3 THBS1 LCN2 GBP7 KRT6C SPRR2A RPL30 GLOD4 DNAJA2 KRT74 PHB2 UBA52 SDR9C7 GPD1L

Column: Supplementary_material-Suppl.3-s3.docx-0-PC3
Genes (38): RAB9A NAXE UBA52 KRT36 CNOT12 LSM2 SLC25A3 KRT74 SOD1 KRT6B DNAJA2 GLOD4 SDR9C7 IARS1 APOA4 UNC45A PSMC4 KRT6C LCN2 GPD1L RBM3 LMAN2 SPRR2D MT-CO2 KRT33B UBE2V2 RPL30 THBS1 GBP7 S100A3 SNX2 PHB2 CYB5B RPL21 ABLIM1 SPRR2A SAMHD1 PAIP1
